Paper: PMC8959346
Source: Rummagene, which extracts columns of genes from supplementary tables. Genes are given as human symbols even where the study used another organism, and not in the table's order.

Column: fmed-09-827206.nxml--Target
Caption: Described miRNAs have a tumor suppressor function in BC and are summarized in the **Table 1**  Tumor suppressor miRNAsSALL4STC2MMP2EZH2E2FMCL-1ROR1TNKS2ZEB2
Genes (7): STC2 ROR1 MMP2 EZH2 SALL4 ZEB2 TNKS2
